Paper: PMC6312402 (part 11 of 14)
Source: Rummagene, which extracts columns of genes from supplementary tables. Genes are given as human symbols even where the study used another organism, and not in the table's order.

Column: elife-41460-supp2.xlsx-UNA2_1-GeneID
Caption: in most cases more than 90% of bEXOmiRs were recovered upon EV fraction sequencing (**Supplementary file 2**)  Data from all sublibrary screens with bEXOmiR recovery rates
Genes (2389): KCNV1, TMEM229A, WFDC3, XKRX, RAB44, NKAPL, ABI3, SPRR2F, SLCO1B1, CIMAP1A, PIEZO2, TSPY1, HMGCLL1, NXPH1, LHFPL7, NPPC, LRRN1, NKAIN3, MICA, ARMC3, LCE6A, USP17L15, LCE3E, POF1B, NTN4, MYO15B, SHCBP1L, MFAP3, CFAP126, TRMT9B, OCSTAMP, KCNC2, UNC80, SYNGAP1, DPPA3, SLAMF9, MS4A10, KRT38, PGCKA1, FCN1, PRR30, GPR42, FRG2C, TNFRSF13B, KRT82, ZNF732, ARHGEF33, KLHDC9, ARPP21, KCNE5, ARMCX4, GAB4, MS4A6E, CCDC182, LELP1, CMTM3, KRTAP4-6, C11orf86, SPDYE1, ZNF879, SERTAD4, PCDHGA8, CALCB, ZNF891, CALML6, AMBN, CRACD, WWC3, CST11, KCNIP4, ROPN1B, KRTAP4-9, ORM2, TEX38, LSMEM2, IFNA4, MROH2B, MS4A5, OXER1, GP2, SLC13A4, SUSD5, PRR23D2, CD244, GAREM1, ANKUB1, TP53TG3, OLFML3, BOD1L2, PLPPR1, PCDH19, PCDHB11, RSRC2, NELL1, GSDMA, GPR37L1, RGS1, MRGPRX4, CST9, KCNK15, C2orf80, SMIM22, OTOGL, NME8, SSC5D, SOBP, XAGE2, CCDC85A, PCDH18, GPM6B, SMR3B, PSG6, A3GALT2, CALML3, WDR97, KCNJ13, GPRIN2, TGM6, CIB4, UNC5D, TPRX2, ZNF816-ZNF321P, LDLRAD4, SPMIP6, KRTAP9-2, USP17L11, CDRT15L2, PSG9, SPOCK3, SERPINA10, FAM177B, SMIM23, CFAP57, SPRN, SASH3, FYB2, RAB35, LDLRAD1, CLPSL1, DLGAP1, SPATS1, NPIPA9, SPRR1A, FCER2, SLC28A2, BTBD18, SLC26A8, EVC2, ITIH2, UPK1B, GPR152, FCAR, KRTAP22-1, TMEM95, ST8SIA2, TMEM71, DYTN, BEST3, RASGEF1B, TOGARAM2, CSRNP3, FAM167B, ADAMTSL2, CLDN18, CSMD2, OPN4, TSG101, GBP6, GALR1, TXLNB, IGSF21, NHSL1, ATP2C2, GDF5, CLRN2, GPR21, PLEKHA6, CCN4, LCE1C, ZSCAN5C, RPP21, NPY4R, C3orf22, MROH9, GJB6, SYNDIG1L, TMEM89, KCNAB1, EGFL8, B3GALT2, SPMIP10, SLC22A9, SACK1E, PARP8, GPR151, EPYC, FAM86B2, FXYD3, SMCO1, FREY1, CLDN10, TSPAN11, VTA1, ERFE, XPO5, PPP1R3E, CDH6, KCNS2, PKD1L1, INAVA, GPR176, CFAP74, ADGRG7, MIA, ARHGAP36, AKNAD1, P2RX2, BRINP3, TM4SF4, LRRC14B, CRISP3, OLFML1, MYOF, CLNK, CRLF2, CEBPZOS, SIRPB1, SLC24A4, DMP1, GPR62, IFNL3, MAGEL2, KRTAP19-3, SPANXN3, C20orf141, TP53TG3B, LGALS9B, TMEM26, TMC2, HNRNPA2B1, MSMP, BPY2, CCDC149, SCGN, SOSTDC1, NETO1, MICB, FSBP, CYREN, SHISA6, SHISA9, SAMD9L, VSTM1, WNT7A, SIGLEC15, CRHR1, SMLR1, IGFL1, KRT81, TNIP3, SHC3, SYT7, KRTAP10-3, GHRL, TMEM174, KANSL3, ABHD16B, GALP, HCAR2, NIBAN3, LRCH2, PRAMEF4, EVPLL, RGR, SLC6A18, POM121L2, UMAD1, C2CD4D, PARM1, KRTAP22-2, ZBBX, LYLDT1, LCE1E, TMEM47, CFAP299, PRAMEF14, KRTAP15-1, TMEM278, F13B, COL9A1, PKDREJ, MUC22, LRRN4, CCDC158, IFNK, FREM2, VMO1, TMEM150C, COL20A1, KRT222, ZP4, CSTL1, KRTAP6-3, AADACL3, PCDH12, ABHD16A, PLD5, SLC17A2, MAB21L2, CTAGE15, INTS2, SCHIP1, GPR139, KCNE4, PASD1, GPR148, SFTA2, GTSF1L, PIWIL2, TMEM255B, DHRS7C, SEZ6L, CLEC12A, WDFY4, SPRED3, KLRD1, RSPH6A, KRTAP9-4, HS3ST6, MFAP5, TPPP3, ANKFN1, BANK1, SPRR3, S100A3, MBD3L2, GPR157, C22orf15, NPIPB6, CLMP, C4orf17, PILRB, ACTL9, SNTN, SLC6A11, GRAMD1B, MS4A15, CACNG3, MTCL3, RBFOX3, CCDC54, ATP6V0A1, XIRP2, NBPF20, EDN3, EFCC1, CLEC4G, SERPINE3, HHIP, CCDC148, TDRD1, COL16A1, CATSPERH, KRTAP19-2, C6orf52, SLC2A7, CFAP61, GSG1L, CLEC2A, EFEMP1, PRAMEF6, PATJ, LRRTM1, KRTAP2-1, COLEC12, TGM5, RGS8, KRTAP5-6, ABI3BP, ANGPTL5, KRTAP19-1, PPP1R37, SPATA31A1, LARGE1, USP17L20, NKX1-1, SLC10A1, ADCYAP1R1, NLRP8, TNMD, SLC22A12, CAPN14, CFAP77, SSTR4, GKN2, KRT33A, TMEM37, RD3L, CLXN, GPR52, C2orf66, DXO, TCHHL1, LGI4, RETREG1, NIPAL4, KRT23, MCOLN3, CABP4, ABCG5, CFAP300, POTEG, PCDHB15, TRAPPC3L, NECAB2, VTCN1, IQCF3, RS1, HIGD1B, OPN1MW2, CALB2, DCDC2C, TMEM59L, HHLA1, ZC3H12C, IFNE, RASSF6, TMEM213, IGFBPL1, LRRC74A, ANKRD34C, EPCIP, KRT83, TRIML2, C1orf94, TEKTL1, KLRB1, LGR5, RHNO1, PLEKHG4B, KRT36, KRT35, LZTS3, SPNS2, CNGA4, CSNK2A3, SPAM1, NKAIN2, CNGA2, MARVELD3, TSPO2, CHST9, PGAP4, STUM, TAAR6, FAM107A, TSPY3, GLIPR1L2, FKBP1C, MALRD1, C10orf120, LRRC3C, ECRG4, AGO2, MS4A14, NRXN2, MCOLN2, TSPAN33, CCDC160, ABCB5, CALHM4, VWC2, DAPL1, KLRF2, NUTM2F, CCDC177, CAPS2, CFAP100, CATSPERZ, LACC1, DRC2, CD1E, AMOT, FAM186B, DYNAP, SLC6A17, SLC26A9, CBLIF, TEX36, ERICH6, CATSPER4, SLC2A10, HS3ST2, FRG2, STEAP4, ZNF492, NOX3, FAM124A, PTCHD1, KRTAP27-1, WFDC10B, RAD51AP2, SPATA4, CD177, KRTAP2-3, TMEM52B, LRRC38, KIAA0408, SLC35F4, GPR137B, CGB2, TMEM179, CD163L1, TAAR2, GUCA1C, AMELY, VPREB1, LRRTM2, GARIN3, NID2, KRTAP12-4, CFAP95, RSPH14, KRTAP5-10, EDDM3A, TRHR, COL8A2, WDR93, FGFBP2, ADIG, ITGAD, NXNL2, HCAR3, TIGIT, CFAP206, TDRD10, MYEOV, PEX5L, C5orf52, ROBO4, VSTM2A, RNF212B, AQP12A, KCNJ9, SLC17A4, KCNA6, SLC14A1, TMEM45B, SMIM21, MRGPRG, KCNV2, MINAR2, CYS1, MROH5, GBP3, PDE6A, PRR23E, PRICKLE2, MUC7, SHISAL2B, MAP3K21, PCDHGA2, CLDN16, AFG2B, AMTN, FABP12, ARMH4, CIMAP2, PRDM11, SLC45A1, CLRN3, COL27A1, TAAR9, NPFFR2, RNASE11, MRGPRD, EMB, GMNC, INSYN1, ANKRD61, EFCAB13, PSG8, RITA1, TMEM196, ACKR1, NIPAL2, TTLL8, CABP2, KRTAP3-3, FCRL3, OPN5, TMEM72, SPACA5, LCE2B, AGR3, ZP2, CMKLR2, EXPH5, KRTAP3-2, SLC6A13, HCRTR1, STAM, SLC34A1, TEX55, CHADL, SCGB1D1, WAC, RPAIN, MANSC4, ITGA11, CABP5, TSPY9, FUT6, TMEM252, SLC24A5, ODF1, GPR142, CDC20B, TMEM114, LRR1, RNASE8, CD300C, TENM4, SPACA1, CLDN20, RPEL1, CHMP4C, FAM156B, KRTAP12-1, TMEM200C, C11orf91, NPY1R, TGM4, PATE4, DRC11, FSHB, AQP7, C9orf50, UTS2B, HMSD, TDRD15, MEPE, BRINP2, CACNG8, CCDC144A, RNASE10, VSTM5, TC2N, CD300LB, CNTN2, SH3TC2, ADGRD2, ARMH2, PRR23D1, VHLL, GPR82, LCE5A, FAM151A, REDIC1, HSBP1L1, REG3A, C11orf16, TM4SF19, CACNG4, STMND1, PLEKHG1, VPS4B, C1orf210, PLET1, EVC, NKAIN4, ANGPT4, CFAP276, UTS2, FAM24A, LOC124900286, PCDHB6, CDHR5, IFNL1, KRTAP5-7, SCN7A, SLITRK6, DNAAF6, SYCE3, GARIN5B, ZAN, OCM2, VAMP7, SPACA4, SCP2D1, SERPINB11, SMTNL2, OSGIN1, YBX1, GJA4, FYTTD1, BMP5, CCDC166, TMEM239, CGB8, TMEM132C, MORC1, GAPT, C1QTNF1, NT5C3B, INTS7, CTXN3, HGS, KCNT1, NBPF6, LYPD6B, CLCN1, PRAP1, TGFBR3, TESC, IQCF5, GJD4, HOATZ, TRPM2, ARSF, CACNG6, STOX2, LACRT, PRR23A, IQCF6, BMPER, FCRL5, NSUN7, DRC5, PENK, PROM2, CLEC5A, SERINC4, SPDYE2B, GJB3, CEMIP, FTHL17, ZNF724, KCNB2, CFAP221, CYRIA, PRRG3, ZNF487, ERICH6B, STPG4, SOST, CNMD, EVA1C, NPFFR1, NUTM2G, THSD7B, C19orf84, SRL, CLEC1B, GPR173, SLC2A5, AKAIN1, ELFN2, MUC13, MT4, HMHB1, PCDHGA11, HLA-E, PRIMA1, USP17L21, FUT5, GRXCR1, FAM186A, MFSD2A, LMAN1L, USH2A, WNT5A, COL17A1, KRTAP13-2, FAM221B, EFCAB9, BRS3, PATE2, B3GALNT1, NLRP13, CLEC14A, GPM6A, TSPAN19, AJAP1, NPIPA8, CIMIP2C, SPTSSB, C6orf47, BSPH1, GPR61, OGFRL1, ITGA9, C4orf50, PCDHGA7, KRTAP5-11, IZUMO2, KIAA1549L, PSG4, CDH10, NHERF4, OCM, MYZAP, CALML5, EPS8L3, NLGN4X, CIPC, C2orf15, EFHC1, PLGLB2, PHF24, MAMDC2, SMR3A, SPATA16, SLC22A7, PCDHB14, LRRC15, MUCL3, F2RL2, NALF2, GBP7, MCTP2, TAC4, FDCSP, FAM25A, MLIP, KRTAP13-3, HIGD2B, SLC28A1, SDR42E2, LRRC4C, USP17L18, FUT7, KRTAP19-7, SPMAP2L, CIBAR2, CSN3, OBP2A, COL10A1, SYTL4, SEMA6D, KCNG2, PRAMEF1, KCNJ16, PRRG4, OIT3, ACMSD, IPCEF1, VAT1L, GGTLC1, GFOD2, APCDD1, TMEM150B, C1QTNF2, ARL10, CEP295NL, FPR2, MMD2, KRTAP6-1, DPY19L2, SYDE1, KRTAP12-2, SPATA6L, TBC1D10C, SLC22A13, TTC22, FAM81B, VCX2, CNBD1, SPRR2D, IMPG1, PLXDC2, C5orf58, LRRC31, IZUMO1R, TACSTD2, C9orf153, C8orf34, C19orf67, HMCN2, DTHD1, C3orf49, ERMN, C10orf62, PRR20A, WFDC5, TMEM221, GLIPR1, USP17L17, KRTAP10-8, SLITRK1, KCNK18, PRPH2, AMER3, SLFNL1, LCNL1, GPR27, WFDC1, CLDN2, ZSWIM9, GPC5, FSTL4, AUTS2, GALNT14, NPIPB4, FNDC10, TMEM132D, MDGA2, USP17L10, GFRA2, ANKRD18A, KRTAP21-1, KRTAP4-5, NSG2, TYW3, IGLON5, MFAP4, KRTAP10-6, MT1B, FXYD6, KRTAP3-1, KCNK16, SAPCD1, DOK6, CTXN2, NHS, TDRD12, OPRPN, CLDN19, LRRC66, RIMBP3C, HTR3E, EFCAB8, KCNJ14, KRTAP13-1, RHCG, LYVE1, SLCO3A1, MPPED1, CD200, CLEC3A, KRTAP4-2, HS3ST4, LGALS14, ITLN2, TPRG1, SLC6A15, P2RX3, PRAMEF2, RAN, SLURP1, GALNT16, SLAMF8, EFR3B, TMEM212, PLPPR5, NPVF, SLC44A4, SCT, PRND, FGF12, LKAAEAR1, TBC1D28, SPATA32, ST6GALNAC2, POTEI, KRTAP5-4, P2RY8, KIAA0319, RD3, MLN, LRTM1, ACOD1, TCP11, COL6A5, IQCF1, TERB2, WBP2NL, CALHM6, OTOG, THEMIS, TWIST2, SNED1, C4orf51, UCMA, FAM9A, GALNT13, JAKMIP2, TRPM1, ABHD12B, FAM167A, HCN4, SLC12A8, TMEM229B, HTN1, PLGLB1, MT1M, PRAMEF12, NMUR1, GALNT3, GJE1, MYCT1, PRR9, CPNE5, VN1R4, GDAP1L1, LRRC3, TSBP1, REG1B, PCDHB8, DPPA4, SLCO1B3-SLCO1B7, CIMIP4, PMCH, RSPH10B2, CCDC73, NLRP11, SPACA7, FIGN, CLVS1, UNC93A, PROK1, NECTIN4, CCDC178, C1orf167, FGL2, KRT75, GPR171, ANKRD62, DCAF4L2, PCDH10, CCBE1, PRAMEF10, NXPE2, SLC18A3, RLN1, KRTAP2-2, TMEM151A, KRTAP21-2, TTYH1, TAAR5, SLC52A1, TSPAN1, MBD3L4, CALCRL, CIMIP6, SPMIP2, SLC39A12, NTM, RTL3, CGB1, PRCD, CLMN, SPANXC, SLC36A3, KPNA7, LRRC4, CIAO2B, SNAP91, CLVS2, KRTAP1-3, DDTL, HRCT1, ENAM, MBOAT4, STRC, SHISA3, CRMP1, KRTAP4-16, WDR86, URAD, CIMIP1, SAMD7, RGS13, CD6, NCBP2L, PRAMEF7, CATSPERB, KRTAP10-11, ENTPD3, SIGLEC11, RPRML, MAB21L3, TMEM40, CFAP107, ANO4, LRRC75A, SBSN, DRAXIN, KCNJ2, KRTAP17-1, CEP112, SMIM2, GRAMD2B, TM4SF18, PRR27, FXYD5, NUTM2D, GPR17, LRRC17, TSEN15, CTAGE9, CNTNAP3, SLC15A1, PCDHB12, FAM3A, LCE1F, SIDT1, ATP1B4, FRG2B, PCDH15, C1orf87, TMC3, C1orf141, JAM2, NANOS3, FAT3, PCDH7, TSPY8, MAP3K20, TMCO5A, NPIPB15, CHCT1, PROKR1, CCDC190, GCNT7, FLRT3, RAET1L, SMIM18, FBLN7, PCDHB4, PRG4, RWDD3, DCDC1, STX5, FAM13C, FCN3, ORM1, NPIPB11, C14orf132, SPANXN4, NUDT11, KCNT2, OTUD6A, TMCO2, LCE1A, MBD3L5, KRT74, DCANP1, DNAAF8, TSPY2, FNDC8, SBSPON, TRAF3IP2, MS4A18, R3HDML, LGALS9C, SPRY3, CCDC38, PRLH, NXPE4, DYNLT5, ZNF112, MINDY4B, EML1, EIF2S3B, KRTAP19-8, PTCHD3, CRTAM, RALA, SPRR4, NRXN3, ZNG1F, GASK1A, GPR101, RTP5, LDLRAD2, ADGRF3, GSG1, PCARE, ZCCHC12, KCNK10, NNAT, EFCAB10, PDZK1IP1, NPIPB9, LURAP1L, LRRC30, TP53TG5, ATP13A4, LSAMP, SLC47A2, GLIPR1L1, EFS, ISM2, MCHR1, CIMAP1B, GRAPL, FANCD2OS, GPR6, TEX47, TMEM207, TM4SF5, SPESP1, TREML1, SAMD3, REC114, KRTAP20-2, KRTAP4-4, LCE2A, CCDC152, CLDN25, C16orf78, HBM, TMEM236, KRTAP19-5, POTEJ, CACNG2, MAB21L4, ADGRG2, CALN1, ACSM6, ZNF525, XKR6, CXorf66, SPATA31E1, CRTAC1, VEZT, TPSD1, SEMG1, DNAAF11, PRAMEF20, SOWAHC, UST, POM121L12, AFF2, SEC14L6, FMR1NB, ANHX, TP53TG3D, ASIC2, C16orf90, TMC1, PDGFC, PNOC, RGS21, KRTAP20-3, SERPINI2, NRG3, FAM194C, ABCG8, EPDR1, SLC16A14, PATE3, KLRC4, GDF7, ATP4B, CCM2L, VSTM2B, GPR87, BOC, USP17L19, HIGD1C, SLC36A2, ENKUR, KRTAP5-5, SPANXN5, SLC9C2, LCE4A, GPR55, FAM149A, COLEC10, KRTDAP, AQP5, PRH2, HEPN1, SCGB1D2, CIMIP2B, FIMP1, FAM47C, SCEL, FHL5, NREP, NPIPB7, MCHR2, CMTM5, HORMAD2, TNS3, FCN2, PRR23C, LHFPL1, SIRPB2, CCDC74B, ODAPH, C11orf87, IQCJ, SPMAP2, SLC5A10, C18orf63, CSHL1, PABPC1L2A, SPMIP9, PRAMEF25, TBC1D9, PIRT, RUNDC3A, ERVV-1, NPIPA2, CLDN17, C12orf71, RUFY4, MFAP2, SLC5A11, VWA5B1, VWA2, AQP4, KRABD1, KNCN, SLC5A4, TREML4, CNNM1, SPINT4, TTLL9, OBP2B, IGFL3, SPRR2B, DBF4B, CCDC170, KCNG1, STATH, KLHL35, ERICH2, LRRC37A, IFIT5, CLDN1, FAT1, LGALS7B, TMEM171, CST9L, P2RY10, SDK2, NUTM2E, EPGN, COL13A1, POLR2M, SLFN12, KANSL1, SLC4A9, GFRA4, KRTAP1-4, MEGF6, SEMA5A, GPR39, PCDHGA12, SLC44A3, ARRDC5, MKRN2OS, ALOXE3, NKAIN1, REG3G, FRRS1L, CES4A, CHAD, FILIP1, C8orf48, SLC17A9, TMEM100, RAB11B, RETNLB, PSORS1C1, GLB1L3, FIBCD1, GPR83, SFTPA2, SLC5A8, SCGB2B2, NPIPA7, TMEM132E, SLITRK3, TMEM140, TEX26, HYAL4, FAM180A, ASPDH, DEUP1, SERPINB12, TMEM202, SMPD3, NMUR2, MLF2, FAM181A, ANXA13, LUZP4, CIMAP1C, CLUL1, LYZL4, KRTAP9-7, TMEM119, DIPK1C, SPANXA2, FPR3, CLRN1, SUGCT, AQP9, CFAP161, PCDHGC5, BMP3, YIPF7, PLK5, ADGRL4, CFAP73, RIBC2, LRRC52, CCDC110, TRO, CD248, SLC15A5, ACCSL, LDOC1, MRGPRX1, HEPHL1, CCDC179, CABCOCO1, NPIPA5, HLA-DPA1, CNGB1, ZMYND15, C16orf96, SPEF2, KRTAP24-1, GUCA2B, PROKR2, PSG5, SUSD4, CNBD2, IGFL4, ANKRD65, XKR4, RFPL4AL1, TRAPPC2B, PERM1, SORCS2, LIMCH1, SPATA31F1, KRTAP23-1, SPATA12, NPS, FCRL6, PLSCR2, PHLDA3, NPPA, PRAMEF8, MYMK, ART4, VWA7, SNX7, SCGB1C1, ACRV1, PSG2, ZACN, GOT1L1, WFDC12, SERPINA9, CCDC33, NUPR2, PRLHR, WDR88, SIGLECL1, TREM2, C20orf173, HYDIN, CHST15, LRRC10B, KIAA1217, KCNG4, CDC50B, SLCO1C1, CBLN4, EBLN1, LHFPL5, P2RY14, DTNA, NUTM2B, FAM217A, FAM163B, CCSER1, SLC45A2, SLCO5A1, MPEG1, KCNA7, CEND1, RXFP3, TCIM, PRR23B, GAL3ST3, SLC22A2, DSPP, CSH2, ADGRL2, NPIPB8, ASXL3, CRYBG3, CRHBP, TRABD2B, ERICH5, IFI44, LRRC72, CD300LF, CLMB, CFC1, BTNL2, HTR3C, HTR3D, GPR183, OOEP, CABP7, EXD2, MVB12B, TSPAN16, RIIAD1, TEKTIP1, CACNA1E, OVOL3, NLRP9, PGPEP1L, TMEM61, LCE1B, CBLN2, PXDNL, CBR3, FAM216B, ADGRE1, KCNK7, HCRTR2, TMEM132B, PCDH11Y, C1orf146, ADGRG6, DRC1, CDSN, ZNF880, ENO4, GYG2, LCE2C, SRGAP1, GPR143, RLN3, CGB7, FCRL1, KLB, EPSTI1, CFAP90, TEDDM1, RXFP4, SERPINA11, SCGB1D4, CCDC89, FCRLA, PILRA, BEAN1, KHDC3L, SLC4A4, C1orf105, STPG3, LGALS16, MUC21, MC4R, PRR15L, LYPD5, AADACL4, TCHH, C20orf144, SPINK13, KRTAP4-11, ITGA1, KRT40, WFDC10A, GNG13, GIMAP4, TRARG1, PLSCR5, CCHCR1, REP15, RBMXL3, SRRM4, MT1HL1, OTOA, NIM1K, ARPIN, CLDN24, SMIM30, PCDHB5, LRRC53, SDK1, EFNB3, LRRTM3, NUDT10, DIO2, KRT28, PEX39, LRRC43, ARL17B, OCA2, NT5DC4, MS4A13, GREM1, DUOXA2, WWC1, GRXCR2, ANKRD18B, OOSP2, GARIN1B, ASIC5, ITIH5, C14orf180, MS4A4E, MEDAG, TAC3, YKT6, STAC, TBC1D10A, CD8A, ANKDD1B, FBLL1, POU2AF2, SLC39A2, SLFN12L, TRPC6, WFDC8, KANK4, WFDC6, SPATA45, GLDN, OTOR, ANKRD30B, TMEM266, CIROZ, RASAL1, MUC19, KCNA2, FNDC7, JSRP1, KCNJ10, NCKAP5, TTC39C, LRATD1, MPP4, SLC22A31, SHISAL1, CFAP157, FXYD4, KRT72, BICDL2, LRRC73, JCAD, GPHA2, FCAMR, GJA8, THSD4, WDR38, MISP3, KRTAP5-8, SACK1C, INSYN2A, SPATA31D1, ITGB8, DNAI3, RGMA, ACP7, PSORS1C2, OPALIN, POU2AF3, TMEM244, CCDC27, CRISP1, IFNLR1, VWC2L, GTPBP6, CCDC42, NPBWR2, KIRREL3, KPLCE, LINGO4, DSC1, ANKRD53, GNG5B, ADGB, C12orf42, USP17L13, ANKRD36C, RIPPLY3, ZNF728, PRAMEF19, C10orf67, DCAF8, SLC35F1, MMRN1, DROSHA, THSD1, FAM90A26, RFTN2, LRRIQ4, ZC2HC1B, BEND4, NECAB1, MARVELD2, SLC16A11, GIMAP6, TMEM139, C8orf74, IFNA1, QRFPR, OSTN, PCDHB10, PIGP, SPATA3, MRGPRE, PCDHGA9, KCNA5, TMEM108, RAB27B, CDH7, ODF4, ZFAND1, LYPD2, SIPA1L2, AFAP1L1, NGRN, TENM3, CFAP54, RTL4, NDST4, MEGF11, ROPN1, CCDC172, SPPL2C, SIRPG, CDH9, CDHR3, LY6G6F-LY6G6D, OPTC, GJB4, CYP26C1, DAW1, KRTAP4-12, C1QTNF8, CEMP1, TMEM240, SPMIP5, EZHIP, CATSPERT, ENTREP2, EPPIN, PPDPFL, SLC5A1, SLC35G3, LRRC9, SPEM2, RAET1E, LMNTD1, KRTAP10-10, LGI3, ARL14EPL, KRTAP2-4, NCR2, KRTAP29-1, TAGLN3, ERVV-2, SEMA5B, AGAP9, GARIN4, DYDC2, SLC22A16, MARCO, TMEM225, CADM3, MEI4, SCIMP, SPRR2A, DICER1, PHGR1, SLC5A2, ERICH3, KRTAP26-1, C19orf18, SPMIP7, DLEU7, TM4SF20, TXNDC8, LYPD6, SPMIP11, SLC10A6, MUC6, SLC22A24, GBP1, C2orf78, WFDC9, CD163, HHIPL1, TSPAN2, GJD2, ADPGK, SLC17A1, FAM131B, SPINT3, PSAPL1, NKD1, ALKAL2, PDCD1LG2, KRTAP4-3, KRTAP9-1, ITGB6, LCE1D, SCGB3A2, GASK1B, INSL6, TMEM82, CNFN, IBSP, ANGPTL8, PYDC2, C11orf42, MS4A8, CAPSL, C22orf31, ST8SIA4, ATP12A, ULBP3, PLPPR2, A4GNT, HCN1, RAET1G, OPN1LW, ZG16, CLEC17A, PDCD6IP, SAXO1, VSTM2L, TCP11X2, ZDHHC22, WFDC11, TMEM125, GALNT9, CNTNAP5, TGM7, LGR6, CNTFR, TMEM232, FAM81A, CLEC19A, WDR17, ERICH4, WFDC13, TMEM31, DOK7, BEST1, NLGN4Y, SPANXA1, FNDC1, UMODL1, KRT26, CC2D2B, PLEKHN1, CLEC4C, PCDH9, POTEC, GPA33, PPP1R21, PI3, BSND, ESM1, LHFPL3, SMIM9, DOK5, COL6A6, TMEM233, ERLN, LRRD1, KIAA1671, ANO2, TEX44, PSG7, NAT16, KCNU1, LEMD1, PDE6C, CLEC9A, C17orf107, SLC51B, CSN2, PRAMEF17, TLR5, SPATA31A6, ANKRD66, ARHGEF35, RXFP1, GPR150, FAT2, LTBP2, MAMLD1, KRTAP9-8, ADGRE3, NCMAP, AARD, INSYN2B, RSPO4, PSG3, SLC38A6, ZAR1L, PRB1, NDST3, COA7, VXN, TMEM270, MS4A12, CBLN1, PYHIN1, MYCBPAP, PCDH11X, BTBD17, CALHM2, CRCT1, INSL4, NPY5R, PCDHGA5, GUCA2A, IZUMO3, FAM133A, RUNDC3B, CLEC18A, CLEC12B, VWA5B2, NMS, RCAN2, TECTB, RETN, GPR15, GPR22, CCDC68, LOXHD1, LYPD1, SPINK14, ZP1, PBOV1, FTCDNL1, C16orf54, ZNF66, IFNL2, GCNT3, EFCAB3, C6orf118, C17orf67, GPR174, MBD3L3, DSG3, LRRC18, NIPAL1, VCY, CILP, NXPH2, HLA-DPB1, ASIC4, GREB1L, KRTAP1-5, SLC46A2, PCDHGA4, NHSL2, MRGPRX3, SPDYE4, COL28A1, CDH23, SPATS2L, CIMIP7, CHRDL1, NXPE1, DDIT4L, SLC22A14, GPR78, CRIP1, C21orf140, TMEM130, KRTAP21-3, TRPC7, FAM187A, THUMPD2, CIMIP2A, CER1, ADGRF1, KRTAP4-1, C9orf152, ZC3H11D, DTNBP1, MATN3, MORN5, NRG4, BRINP1, NEURL1, KRT25, KRTAP10-4, KCNF1, GPRIN3, SIGLEC14, LRFN2, PRR15, POTEB, FNDC9, TRIM49D1, CCDC184, CGAS, CD8B, B3GAT2, NSG1, PHLDB2, C11orf52, UNC5A, ARSI, CIART, LAMC2, CLEC18C, LACTBL1, KPRP, SPANXN1, PLEKHG7, FAM174B, TRIM49C, COL21A1, VIT, GPANK1, TAAR8, GJA10, MFSD6L, CACNG7, CDCP2, C1orf185, OTOL1, PTCHD4, LHFPL4, FAM50B, KLHDC7A, ANKRD2, POTEM, TENM2, KRTAP10-2, PALMD, SLN, CCDC60, COL22A1, ASPG, NYAP1, CCER2, NAALADL2, MEIOC, LRRC3B, SUN5, NYAP2, GJB7, AMY1B, SULT6B1, CFAP97D1, FAM135B, KCNA10, SDCBP, SPATA46, GPC4, LRRC55, PTGES3L, TMEM178B, PLEKHD1, CD200R1L, COL24A1, SLC16A12, CIMIP5, CYYR1, KCNK4, CCDC63, ALKAL1, CDRT15, RAB11A, SLC22A25, POTEH, KRTAP10-1, ICOS, CCDC122, SERTM1, OLFML2B, SCRG1, ARHGEF26, SLC5A7, SCGB2A2, GPR88, ETNPPL, FAM163A, KRT85, GPR32, AKR7L, GJB5, GPR149, CLCA4, KRTAP10-12, LOXL1, FAM47A, GPR25, APOBEC3H, BPY2C, COL11A2, CDH22, SELL, TMEM222, MC3R, OCLN, KRTAP20-1, SFTPC, BTBD6, AGRP, ANKRD29, TEX13B, RHBDL2, QRFP, LXN, SPX, NWD2, DUOX1, GPR33, C7orf57, RNASE7, ZDHHC11B, KIAA1755, RTP2, FUT2, CHST8, GAP43, PSG11, KCNK17, CCDC83, RGS7BP, RXFP2, C16orf89, ANO1, TMIE, TBC1D10B, CHODL, BMP15, CFAP144, P2RY6, CD274, HCAR1, CRB1, ITPRIPL1, CCNP, HNRNPDL, SH2D4A, ATP10A, DSEL, GPR12, SYNPO2, PCDH8, CFAP46, KRTAP12-3, PTH2, CRACDL, CMTM8, FAT4, TMEM255A, EDRF1, CCDC198, TRPV5, GPR20, MLANA, TASL, GBP5, LRRC19, LCE3A, FAM9B, KRTAP1-1, CRHR2, SMOC2, HEATR4, KRTAP9-6, HLA-DOA, LAD1, ITPRID1, ARSH, COL8A1, L1TD1, GPR15LG, MC5R, DLGAP2, KRTAP4-7, RGS22, TMEM200A, GIP, STH, FAM169A, LAMP5, SLFN5, KRTAP8-1, SMCO3, RAB27A, IQCF2, KRTAP4-8, CCDC185, FGF16, UNC5C, SLC52A3, RNASE13, CSN1S1, CSH1, CACNG5, KERA, C22orf42, COL25A1, SNURF, VN1R2, SLITRK4, C10orf105, BMP10, GPRC5D, FAM86B1, GIMAP7, FGF19, LIX1, SLC6A12, CD300LD, TBATA, LUZP2, TATDN1, MROH2A, SOFU1, CCER1, TUSC1, ZSWIM3, SPARCL1, TTC34, SPANXD, XKR7, ENPP5, TMEM215, TBC1D21, ARL13A, LRRN4CL, ANGPTL2, DNAAF1, CCDC183, CNGB3, SH2D7, THSD7A, ERVW-1, OXGR1, GPR4, KRTAP20-4, CDH20, GIPC2, OTOS, CFC1B, PRB2, HS6ST2, BEND7, SHE, PLAAT2, CD1C, INSL5, ATP13A5, FAM9C, ANKS4B, C9orf57, SYNDIG1, TLR10, EMILIN3, TIFAB, GBP4, PLAC8, CTAGE6, CRNN, SGSM1, TTLL6, TCL1B, ADGRF5, PLCXD1, P2RY4, PLSCR4, PRM1, VCY1B, UCN3, NWD1, GJC2, ABCC11, TOPAZ1, CRISP2, KRT80, FAM187B, METTL21C, C7orf33, TMEM210, TMEM79, LCE2D, KRTAP19-4, ENTHD1, ST8SIA1, ODAM, TTC29, OTOP1, TARM1, KRTAP11-1, SHISA2, ANGPTL7, ASPN, SAMD5, PF4V1, ANKRD30BL, KRTAP25-1, CEP126, PLPP4, RTP1, NEGR1, LRRIQ1, AOC1, MS4A7, LCE3D, SLC9A4, PRAC1, CLEC1A, PCDHGB1, JHY, LRRC36, FAM47B, SLC5A9, PRR32, WSCD2, ZPBP2, FAM111B, IFNL4, CLEC7A, ERVMER34-1, AQP12B, SLC14A2, ADGRF4, CCDC175, NTN5, PDZD9, SMTNL1, RPTN, AGER, PCNX2, NDNF, TMEM35A, TRABD2A, LCE3C, FSD2, NRXN1, EMCN, ABCA10, FAM184B, RASA4B, C1orf52, KRTAP16-1, KRT77, RPE65, FAM162B, KCNC1, PLAC9, SLC35G6, BTBD16, DYDC1, MGAT4C, PCP4L1, VWA3B, RNASE9, TEX46, HP, LGALS4, TSPY4, KRTAP19-6, CLDN22, HHATL, DEMA1, ART3, C5orf46, C1QTNF7, TSPYL6, ENTPD2, TBC1D26, KRTAP13-4, BTNL8, ZNF738, KCNA3, STAC2, RNASE12, IFFO1, KRTAP10-5, CLEC4E
